Paper: PMC11615784
Source: Rummagene, which extracts columns of genes from supplementary tables. Genes are given as human symbols even where the study used another organism, and not in the table's order.

Column: ADVS-11-2403995-s002.pdf-3-Gene
Genes (21): TST FTH1 CHAC1 GAPDH GGCT SLC39A8 SLC7A11 FTL ODC1 LACC1 ACSL5 DNMT3B HMOX1 CP ACSL4 SAT1 AHCYL1 MTAP GGT1 PAN2 SLC11A2

Column: ADVS-11-2403995-s002.pdf-4-Antibody
Genes (9): BCL2 SLC7A11 BAX GAPDH GSDMD ACSL4 GPX4 MAP1LC3B PAN2
